Paper: PMC3738931
Source: Rummagene, which extracts columns of genes from supplementary tables. Genes are given as human symbols even where the study used another organism, and not in the table's order.

Column: eji0043-1470-SD1.pdf-0-Unnamed_0
Caption: or MHCII molecules by IDCs and MDCs (Fig. 1 A–D: normalized data; Supporting Information **Fig. 1A–D**)
Genes (5): NEDD8 ISG15 PSME2 UBE2L6 USP18
